Paper: PMC11024250
Source: Rummagene, which extracts columns of genes from supplementary tables. Genes are given as human symbols even where the study used another organism, and not in the table's order.

Column: DataSheet_1.docx-2-Antibody
Genes (5): CD14, HLA-G, NCAM1, CD19, LILRB1

Column: DataSheet_1.docx-6-Unnamed_0
Genes (35): CCL19, CCL8, IL2, IL4, CXCL10, CCL7, CCL25, CCL2, CX3CL1, CCL13, CCL11, CXCL1, CXCL2, CCL17, CXCL13, CCL15, CCL27, CCL1, IL6, CCL20, CXCL9, CCL23, CCL26, MIF, CCL21, IL10, CXCL11, CXCL5, CXCL8, CCL3, CXCL12, CCL22, CXCL6, CCL24, CXCL16
